Gene lists read by software from the paper's tables and supplementary files (Rummagene). Names were converted to human gene symbols, whatever the organism studied; row order is not kept.

Genes (1623): COX4I2 RAI2 SEMA6A CFTR AGTR1 FIGNL1 TNNC1 MELK HSPE1 PDLIM2 PLK1 SFTPA1 EGR1 PKP3 ELAPOR2 SPARCL1 FGFR4 PLAC8 ITM2C CBX7 KPNA2 APOL3 RAB26 DNASE1L3 SKA1 ATP1B1 TMEM190 FGB CFB ACP5 HOATZ EDN1 TIMP3 DOK2 MTFR1 FPR1 CCBE1 LMO7 KIF4A TUBA4B GDF10 LYPD1 PIMREG SEMA6D HROB NEDD9 FBLN1 C1orf116 TMEM184A IGFBP3 ECSCR ECT2 NOSTRIN LY6K ARHGEF16 SLCO4C1 GJA5 SELENBP1 HLA-E CFD GPC3 THBD ICAM2 ISG15 CFAP276 PLOD2 PLBD1 NRGN ECRG4 DSG2 NR4A3 AOX1 ST14 PECAM1 CXCR2 ANGPTL1 BCHE AFF3 DONSON SLPI PTH1R TMEM156 MME PEAR1 C8B KIFC1 AGTR2 GPRC5A SUSD2 PRSS12 MAOB CA9 SERPINA1 TRPV2 ETS2 TNFRSF25 RFLNB FMO2 RTN1 DHCR24 SFXN4 LY86 COA6 STARD13 PGM2L1 IQGAP3 TGFB2 VPREB3 UPK3B FAM167A MTURN TEDC2 HHIP FAM167B CFL2 DRAM1 GGTLC1 CLEC1A BUB1B SPTBN2 CARD16 CPNE7 ILF2 PPP1R14A FLT4 GPRIN2 C1QTNF7 SLC7A11 AXL CNOT11 FCER1G HOXB7 HYAL2 DEPDC1 F10 LCP1 TNXB SPTBN1 EGLN3 RASGRF1 CAVIN2 CST1 B3GNT3 PRR11 ALOX5AP SCNN1G E2F1 LMOD1 SCD B3GNT6 MID1IP1 IL7R PLLP CCDC69 FGF2 PGC GJA4 MYZAP PRG4 MANEAL SOX17 KLF4 PLAC9 EPHB2 TRIM2 PER1 EGR3 BUB1 PHACTR2 ARRDC4 SPAG6 AGER BHLHA15 ARHGAP40 SYNC ERO1A P3H4 PXDC1 KCNJ8 EPHA10 FABP4 HCAR2 CORO2B NATD1 PLAU HSPB8 HBB PCDH12 WNT7A CLDN3 BTK LOC102723407 MMP7 UBD RPL39L CENPW RAMP1 C5AR1 CCN1 MB ADCY4 KL RTN4RL2 IL3RA CELF2 MMP13 SLC15A3 DKK2 MUC15 GSTM5 CYP4B1 SAMHD1 ADAMTS1 CCN4 FBP1 SLC11A1 CXCL16 PDGFB ADGRE1 RALGPS2 DUSP1 RASAL1 CFAP90 KIAA0040 HRCT1 H1-0 SERPINH1 FCGR3A SLIT3 NCAPG ANPEP SFTPC LYZ KCNK1 STIL INAVA AK1 CD83 CBLC PDZD2 CD93 SLC39A11 ZNF217 ITIH5 RASGRP4 RSPH1 FRMD3 CES1 TOP6BL AQP4 PLEK2 TIMCC SLC34A2 CD101 MUC13 MOCS1 CLEC4E LRRC4 ST6GALNAC6 SCG5 ACY3 MZB1 TEKT1 RRAD WFS1 GINS2 ANKRD1 PKMYT1 GATA6 F8 LRRC15 DPEP2 MTHFD2 TSKU SLC25A39 TYMS C1orf162 CLDN12 ABCA8 HEG1 VMP1 APOBR ALOX15B AGR2 LST1 SCEL RAB5IF NHSL1 ABHD11 HSPD1 SOCS2 DNAI2 COL11A1 C1QTNF6 RARRES2 MRPL24 SERINC1 CHAF1B SELE SIX4 CAMK2N1 CDC45 ZEB2 NEBL TSPAN7 H4C8 JUN ST6GALNAC2 GNG11 MFNG NCF2 UBE2C PHKA1 PEAK1 SLFN13 SPINK1 COL5A1 GBP4 TOX3 GSDMC HJURP SNTN HLA-DRB5 MARCKSL1 ALDH18A1 PILRA UBL3 RHPN1 DST JSRP1 TBX4 RGS16 SELENOP SEC14L6 PMP22 MS4A2 DNAJC22 SIGLEC1 ITGA8 UBASH3B CD163 SPDEF VIM ADTRP PPP1R14D AADAC SLC27A3 PODXL KDELR3 COL4A3 LAMP3 SPRY4 WNT3 CDH13 LAPTM5 DUOXA1 WDR38 RHBDL1 MEX3A TNFRSF21 NME1 PAQR4 CCL23 SCGB3A1 LSR TACC1 IDH2 CCNP DPYSL2 C1orf198 IRF7 PCNA DAPK2 CACNA2D2 FOSB BTG2 STARD8 MAP7D2 SFRP2 COX7A1 CIMIP1 PKNOX2 BCL2A1 PAEP H2AX ANXA8 EPAS1 AIM2 CEACAM5 RAD54L TNNT1 KLK11 PTPN13 PGM5 NECTIN4 DECR2 CYRIA RNF144B MGP SHC3 TFPI2 MXRA5 FNDC1 CCDC167 HNF4G SOX18 MAD2L1 NCKAP5 KRT17 ALOX15 UHRF1 WASF3 TPPP MMP9 FAM107A CAB39L APLN XAGE2 TGFBR3 ROR1 OLR1 ESAM TMEM47 CNRIP1 FOLR1 UGDH TNFSF13 CCL21 NDNF CASS4 APOLD1 SPRYD7 LRRK2 TFAP2A SORBS3 MSTO1 COL3A1 ADPRH FOXF1 GALNT18 TMEM177 CCND2 CST6 ITGAL ABCG2 LRRN3 CENPF MMP12 BAIAP2L1 SNRPE MYL9 CLEC14A UNC5CL GAPDH BAIAP2L2 DOCK4 PLA2G1B SOSTDC1 CYP27B1 KRT4 CIT MRPL3 H3C4 P2RY6 HMMR PSAT1 LAD1 MCM4 CACHD1 RACGAP1 PREX1 ETV5 EZH2 CENPU VEGFD TBX2 CABYR NCKAP1L CYBRD1 STOM CX3CL1 RFC4 ANKRD29 EMP2 GPER1 GNAQ NOTCH4 SLC50A1 FXYD6 GPD1 ZWINT NIPSNAP1 ATP6V1C2 ST6GALNAC1 SLC52A2 LGR4 GIMAP4 FCN1 PDLIM1 CYYR1 MRPL12 TRAF4 TTK MELTF VARS1 CPB2 PROM2 FRY ARHGEF15 SPATA18 CCN5 TFF3 SLCO2A1 C7 EFNB2 TCN1 CA4 RASSF8 PIP5K1B NPNT PTK6 ARHGEF26 CKS1B ASPM SGCA S100A8 RNASEH2A TNS2 NMU KRT15 TNS3 AMOTL1 TUBG1 RCC1 HLA-DRB1 ALDOA UCHL1 RASL12 PROS1 C1QC TMT1B MRC1 PTPRM MGAT3 HYOU1 GJA1 CHEK1 CIMIP2B CLDN18 H3C10 CFAP141 CASKIN2 ACVRL1 PGGHG DNAJB4 PLEKHO2 SLC35F2 C11orf97 DLGAP5 VSIG4 MYEOV SCD5 PRAM1 EGR2 NLRC4 FOXA3 SPI1 KRT6A OTULINL HORMAD1 DKK3 ADGRD1 RSPH4A ITPRID2 CKAP2L CDA SCN4B STYK1 OCIAD2 TOP2A ABI3BP PLA1A NDC80 C16orf89 TK1 KIF18B PYCR1 ADM2 MYLK KCNN4 AGRP GMDS PREX2 LGALSL CTHRC1 FOXF2 SMPDL3B HCK SFTPD MUC21 RAMP2 FFAR4 CCNO RILPL2 ZMYND10 FAM216B SEMA4B C14orf132 CPED1 PDPN MICALL2 KIF11 PYCR3 MT1A AKR1B10 KCTD12 SERINC2 CPS1 SRGN BASP1 FIBIN FAM111B GIMAP1 SHANK3 ZBED2 AARD COLEC12 HES6 PRSS22 SYNPO2 FZD4 SLC46A2 ENO1 APBB1 BLACAT1 PDK4 IRX2 HOXA5 TMEM100 FGFR2 ZEB1 CDC25C CLEC3B PALMD SCARA5 CRYAB ITGA11 SNX22 FOS FA2H DES XDH FLRT3 LDLRAD1 CNFN GLIPR2 PLA2G4F CHI3L2 SOX7 KLF9 MFAP2 POLE2 P4HB C1QB ADAM12 KAT2A ACKR1 CXCL3 IGLL5 PABPC1L DAB2 ABCG1 CDKN3 PTTG1 CLEC12A LYVE1 PLPP3 ETV1 NME4 CITED2 E2F8 TIE1 ZNF692 DENND2A ATP13A4 RRM2 VEPH1 NAXE CRIM1 GLB1L2 S100A4 CAV1 MS4A8 NDST1 CTNNAL1 EFCC1 DEPP1 SLC2A1 CEACAM1 HPGDS PTPRH PCSK9 RAC3 CDC20 TUBB2B ALDH2 KDELR2 MCM2 CPXM1 IRAK1 ACADL CAVIN1 TYROBP CD37 ARRB1 EEF1A2 OTUD1 TGFBR2 NECAB1 TXNDC17 BCL2L15 BCL6B LY6D TLR4 B4GALNT4 RRAS GRAMD2A CRABP2 CLDN6 HSPB6 PPAT GIPC2 SOX4 CAPSL THY1 MYH10 ITPRIP DENND3 SPRR1B PC SAPCD2 CDCA7 RASIP1 NTN4 OSCAR AOC1 SMAD6 ACKR4 HLA-DPA1 ENTREP1 KNTC1 ABCA3 LDLR RGCC CD300C TIMELESS HPGD DACH1 FPR2 TONSL TACC3 SBSPON S1PR1 PCP4 GPIHBP1 CLIC5 UNC13D MT-ND6 SFRP5 GFOD1 EPN3 FAP TIMP1 CSTA KANK2 CABCOCO1 SLC29A4 EVI2B PKDCC EFEMP1 ALDH3B2 PCYOX1 PAICS DEPDC1B TLCD1 SIRPA ADRB1 FUT2 PALD1 GATA2 ERG SH2D3C TPX2 SFTPA2 MYO19 ID1 CYB5A TFB2M LHFPL6 EFNA4 JAM2 BZW2 S100A2 CCL18 CDCA3 CD27 MS4A7 DCAF13 CILP2 COMP MS4A15 AKR1C2 SACK1D NKD2 MYCT1 SFTPB FGD5 CGNL1 TCF21 IER5L TMPRSS4 LMTK1 PTPN21 CA2 CCT3 RHOV RAPGEF4 AP1S1 FLAD1 BIK THSD1 WIF1 ESRP1 VSTM2L CCM2L MMP19 GOLM1 CP AGR3 CHTF18 SELP SNX25 BATF ADCK5 KLF2 ACOXL CCL24 S1PR4 SEMA3G CFAP144 ADA2 CCRL2 NPR1 S100A12 KCNJ15 CCL20 H2AC25 CDT1 DTL PRELP IGSF9 ANGPT1 ADGRF1 COL10A1 CD52 CENPA CCNA2 MIF SGK1 JPT1 EMP1 FANCI RSPO4 TNFRSF17 NQO1 SRD5A3 ACE SFXN1 TBX5 CYS1 ANOS1 H1-2 P3H2 UBE2T RAMP3 SELPLG QPCT BRIX1 NTM TSPAN12 KIFC2 GREM1 NDRG4 CA3 RFX2 ARHGAP31 DIPK2B TESC DUSP4 GPI MAOA PPP1R14B KCNK3 H2BC5 PRKCE PDGFRL SLC17A9 TSPAN6 SLC51B MANF NDN C2 DPT PODNL1 FDCSP MS4A4A SPC25 CYGB ABLIM1 CD24 ALPL KCNJ5 CXCL14 NEK2 TMT1A VIL1 GCNT3 MCM10 JUNB OLFML2A CFAP52 PRR36 SGMS2 PRX STX11 SCGB1A1 TEK HLA-DRA ATAD2 ADAMDEC1 DBNDD1 FKBP10 CPA3 LIMS2 MCEMP1 HTR3A TCEAL2 C1orf115 ADAM28 APOBEC3B CHPF RHOBTB2 ALDH3B1 SKA3 MACROD2 SBK1 CACNG4 GMNN XKRX SCIMP CXCL12 PHLDA2 GINS1 GRTP1 RBMS3 CDK1 LRRC32 EFNB1 TBX15 LMNB1 S100A3 PITX1 PMAIP1 DAB2IP GUCY1A2 SERPING1 AKAP12 ETS1 MSRB3 NFAM1 KRTCAP3 HLA-DOA C11orf96 GALNT7 TMEM45B LGSN ATIC ANLN AQP1 SEZ6L2 GLB1L3 GPRIN1 ACHE TLR8 RMI2 PIGR KCNK5 ADAMTSL3 PTGER4 EPB41L2 FUT8 TREM1 CEACAM21 TROAP BYSL CXCL9 HOXC10 CTSH ROBO4 INMT PLXNB3 SOCS3 PRF1 VSIG1 CST2 ARHGAP18 SLC39A8 CAMP ALOX5 ITLN1 LCN2 ADGRF5 COL4A4 RNF128 MUC3A TMEM273 VWF SPNS2 CSF3 MFSD2A AURKA ARHGEF37 KRT80 DERL3 GMFG RCAN1 DTYMK GALNT6 SDC2 COL17A1 ANKRD22 TOM1L2 ARHGEF19 AQP9 STK39 FAXDC2 KLF6 MSMO1 EXOSC5 HLA-DPB1 SSR4 NCAPH MAL TFF1 PLPP2 KIF2C TNNI2 SLC39A4 ITPKA SPN P2RY1 COL1A1 MYRF NKG7 SMKR1 PAK1 QKI CX3CR1 TMEM150B ERICH2 TDRKH FILIP1 ID4 GJB2 C4BPA MT1M FOXA1 TUBB6 FHL2 TMEM63C ITM2A LAMC3 PAPSS2 HBA2 CLDN5 GIMAP7 GLDN PLA2G4A RAD51AP1 ZFP36 ADGRG1 MNDA RCN3 BMAL2 PPIF ITGB4 SYNM LMCD1 ENC1 MAB21L4 FKBP11 RTKN2 NPM3 IL37 MAMDC2 SRPX2 MIS18A FAM110D GNL3 SPC24 NPR3 COL1A2 SCN7A ASNS PAFAH1B3 DNTTIP1 ARHGAP23 REEP6 NLN OASL DAPK1 LARGE2 HACD4 VGLL3 HSH2D XPR1 TFRC SLC7A5 STX1A POLR2H TTYH3 TMEM88 GPM6B SIRPB1 RETREG1 SLCO2B1 CRY2 TNFSF12 RETN NR4A1 TPI1 MSR1 NECTIN1 MUC5B SCARA3 HDHD3 CFP CXCL13 PPIL1 ID3 CLIC3 CLDN10 TSPAN18 PEBP4 SHMT2 GJB3 EMP3 SORBS1 IL4I1 CADM1 KHDRBS2 CERCAM SRPK1 PSMG3 SLC25A25 ITLN2 TNS4 SHCBP1 GIMAP8 CDO1 SLC16A3 TNS1 SHROOM4 LAMA3 SLC16A14 MMP11 SLC67A1 HMGB3 EIF4EBP1 GAB1 GPT2 RASSF2 SH3BP5 MFAP4 HS6ST2 MORN5 TENT5B ADAM8 MND1 NT5E DEPTOR GGCT HILPDA CD79A CILP CCT5 PTGDS CCNB2 SYT12 DCN THBS2 FLI1 LPL CAV2 TBC1D2 SCARF1 RECQL4 KIF22 KANK3 NUSAP1 MKI67 DUS1L GIMAP6 BMP2 PCDHGC3 MMP1 WWC2 FERMT2 COL9A2 AKR7A3 TMOD1 EMCN FSTL3 PCLAF SPAG4 WFDC3 SACK1A SEC14L4 SOD3 LILRA5 MROH6 PNPLA6 FERMT1 LAPTM4B KIF20A PFKP WFDC2 EPHX3 VAMP2 KIF23 FNDC4 WNT9A GFPT1 BICDL1 TUBA1A YDJC TPBG CTIF NGEF COL5A2 MDK DNAJC12 DCDC2 ADH1B HSD17B6 TMEM139 H2BC12 STK32A ALPP COL6A6 ADAMTS8 GNPNAT1 FHL5 ARHGAP6 CDC6 ARHGAP30 STXBP6 ATOH8 PLEKHH2 HMGA1 KHDC4 DOCK11 TRIP13 LMO2 RHOJ LTBP4 KIF26B IL33 SASH1 B3GALNT1 CIBAR2 SULF1 SAMD10 JAM3 MMRN2 EML1 HPRT1 BCL9 EMILIN2 PTGES CENPM TPSAB1 DDIT4L JAML PRDX4 PXMP4 EPCAM NRN1 TOX2 MYOZ1 GPR4 CXCL2 TINCR ALDH1A1 AHNAK2 RAB11FIP1 PKIG GFRA3 ENG CAT KLK10 CYP27A1 FCN3 FEZ1 HGD CDH5 SLC16A11 GPX2 FBLN5 MMRN1 CHRDL1 TMEM132A DUOX1 LAMB2 B4GALT2 POC1A ABLIM3 SPP1 NUF2 SESN1 GPX3 CRLF1 SLC2A3 PPARG RIPOR1 CNN1 LYPD3 GKN2 PHLDB2 SGPP2 LRRC36 BIRC5 FGR ASPHD1 DMBT1 CALCOCO1 PRRX2 VSIG2 MCM6 SLIT2 GALNT14 FAM162B ADAMTSL4 GADD45B TEF PCOLCE2 KLF15 BMP6 ENTPD8 CCNB1 ZNF106 NEXN POSTN RECK PANX2 POU2AF1 DKC1 TMEM204 BARX2 STEAP1 KRT8 GPA33 RBP4 OLFML1 BPIFA1 CCL19 IHH CFAP77 E2F3 PRKCQ EFNA3 LAGE3 TBX3 KLF13 MVB12B CARD11 DSP ESPL1 FGL1 SCGB3A2 CD44 MUC20 PRC1 MUC4 PCDH17 CLDN4 CDCA5 GTSE1 GRK5 MYH11 DRC1 HLF PPBP PID1 KIF1C PHACTR1 CRTAC1 CBX3 SVEP1 MYBL2 AK4 GAS6 UTRN ST6GALNAC5 ROPN1L CEMIP HYAL1 GABARAPL1 SMIM22 HLA-DQA1 PDIA4 CDKN2A ESPN FOXM1 NES NDRG2 PTPRB LRRC46 JUND PLEKHN1 FBXO32 LBH ATF3 SNX30 SIX1 MMP28 ORC6 GYPC IL6 VCAN HBEGF C2CD4A NICOL1 TAMALIN BARX1 ANGPTL4 ADCY9 IQANK1 PFN2 ADRB2 CPAMD8 CXCL5 CD34 CDCA8 ACTG2 NFE2L3 IL33R ARHGEF6 A2M LIMD1 SHE STAC SLC16A9 CREB3L4 NARF LIMCH1 UQCC2 PDCD6 PDIA6 STRA6 CALCRL LEPR ZBTB16 ANO9 EGFL7 TPSB2 SPOCK2 OGN DCSTAMP PODXL2 AFAP1L1 AOC3 ANXA3 BMPR2 EXO1 VSIR CCNF COXFA4L3 ARHGAP44 SYT7 SLC7A7 ZDHHC9 HSPA12B RASGEF1B FOXA2 COBL SLC25A10 CBX2 RGS17 ORC1 C6 PRAME THEM5 NAPSA PDCD2L GYG2 PBK MEST LDB2 HPCAL1 JDP2 ADARB1 IRX1 CD36 RNASE1 SPAG5 SPMIP6 RHBDL2 SEMA3B PAQR5 CD300LF GPR87 CFAP73 UBE2S HK3 IL20RA SYNPO RBMS2 TUBB3 FEN1 TPPP3 LDHA CSF3R TMEM59L JCAD ADGRL2 VIPR1 KRT16 FCER1A SLC1A1 CAPN5 TRAP1 MATN3 EDNRB SFN PPP1R35 SLC6A8 METTL1 CYBB PLEKHA6 STOML3 ARAP3 MAFF CSRNP1 HSF4 SGCE FCGR3B CDCA4 EHD2 CYP24A1 FABP5 C1QA MRPL15 ETV4 LOXL2 CDKN2B BOP1 BTNL9 GCLC PDE5A PTN LRRN4 PPP1R15A MARCO GOLGA7B ZNF385B SSTR1 MYADM CPD NET1 GFUS DLC1 LIFR PLSCR4 AHNAK PTGIS IQCN IGSF10 ZFYVE9 ROS1 GSDMB CT83 SECISBP2L FUT3 S100P SEMA5A CDH3 LGI3 SLC15A2 SULT1C4 AURKB CDHR3 CD302 TMPRSS11E NFIX ASF1B SDF2L1 SRPX ABCC3 NCAPG2 HIGD1B TNFRSF18 CEP55 APOC1 AGT FHL1 CCN2 CCNE1 SCNN1B HHIPL2 SLC19A3 SMAD9 H2AC8
Column: medi-105-e48837-s001.xlsx-DEmRNAs-gene_name

Paper: PMC13313727
